Paper: PMC7647926
Source: Rummagene, which extracts columns of genes from supplementary tables. Genes are given as human symbols even where the study used another organism, and not in the table's order.

Column: main.nxml--Gene
Caption: al., 2016a. The primers were designed based on mRNA reference sequence published in GenBank (**Table 1**)  The sequences of primers for quantitative PCRGAPDHR-CTGGGGTCACGCTCCTGTJP1R-TCGAAGACTGCCGTTGCOCLNR-GCTTGAGGTCGGTGTCGBIDR-TGAAGACACGCTGTAGAAPMAIP1R-GAACAGCTTTGCGATGAGGTBCL2R-GCTCCCACCAGAACCAABAK1R-GAGGAAGCCCGTTATGCIL1βR-CGCTCATCACGCAGGACASPTLC3ASAH2ACER1CERS6SGPP2DEGS2
Genes (13): GAPDH PMAIP1 BAK1 SGPP2 OCLN BID ACER1 SPTLC3 TJP1 ASAH2 DEGS2 BCL2 CERS6
